Paper: PMC12586509
Gene lists read by software from the paper's tables and supplementary files (Rummagene). Names were converted to human gene symbols, whatever the organism studied; row order is not kept.

Column: 43856_2025_1152_MOESM1_ESM.pdf-0-Target_name
Genes (32): MAPK3, XDH, BCL2, RELA, PTGS2, REN, CASP9, CASP8, ATM, KEAP1, MMP2, IGF1R, MDM2, SIRT1, MMP1, ESR1, ACE, PIK3R1, AKT2, IL2, PPARG, MAPK14, NOS3, AGTR1, NOS2, NLRP3, PLG, HMGCR, AGTR2, IKBKB, DPP4, MAPK1
